Gene lists read by software from the paper's tables and supplementary files (Rummagene). Names were converted to human gene symbols, whatever the organism studied; row order is not kept.

Genes (38): ESYT2 IFIT2 DENND4A RELB RABGAP1L CAMK1D AOAH KLF12 YES1 SKAP1 CDC42SE2 ABTB3 MAPRE2 LYN GNG2 SQSTM1 SIPA1L1 COG5 NFAT5 PPP1R14B ATP8A1 CARD11 KDM6A UTRN ARHGAP15 ZEB1 EZH2 PLCG2 DYRK1A TRAF3 CD247 SIK3 PRKCH ARB2A MT2A RAB8B ZFAND3 RPS4Y1
Column: 41467_2025_60276_MOESM5_ESM.xlsx-Sheet1-Unnamed_1

Genes (52): KLF12 DYRK1A FHIT PLCG2 STAG1 PRKCA SIK3 ARIH1 TCF12 DOCK10 PDE3B ATP8A1 GABARAPL1 SSBP2 ARB2A SRGN CD247 CDC14A ATP9B LEF1 SMYD3 TNRC6B ANKRD44 PRKCH SOX4 PITPNC1 UBE2E2 CAMK4 MAML2 AGTPBP1 ARHGAP15 RAPGEF6 SKAP1 BACH2 ZEB1 DENND4A LRBA FTH1 TMEM131L RAB11A FOXN3 KDM6A COG5 TGFBR2 CIB1 CDKAL1 ANK3 ZBTB20 CDC42SE2 HERC1 DPYD BTBD9
Column: 41467_2025_60276_MOESM6_ESM.xlsx-Sheet1-Unnamed_1

Genes (30): HLA-DRB1 COL19A1 HLA-DRB5 EBF1 UBE2E2 RAB11A LYN ADK CAMK1D ARHGAP15 VAV3 UBAC2 AFF3 EIF2AK3 BACH2 MEF2A ATP8A1 COG5 FOXO1 PRKCE BANK1 DENND4A PPFIBP2 JARID2 PDE3B RUBCNL SSBP2 ZFAND3 SNX9 ZEB1
Column: 41467_2025_60276_MOESM7_ESM.xlsx-Sheet1-Unnamed_1

Genes (115): STK10 EIF4G3 RBM47 PACSIN2 GATAD2B MEF2A SMAD3 ARHGAP15 SVIL GAS7 DPYD CHST11 CAMK1D S100A8 CMIP ABCA1 COG5 ATAD2B TRAF3 ZFAND3 PTK2B ZSWIM6 PLXDC2 BIRC6 DOCK8 PTPRJ PITPNC1 STIM1 CDC42SE2 KMT2C GNG2 SIK3 RAPGEF1 NCOA2 ATG7 ACSL1 PID1 FOXO1 PRKCE UBAP1 PAN3 SRPK2 NT5C2 MED13L UBE2E2 JARID2 EXOC4 MYO9B LYN PELI2 FBXO11 STAG1 TNFSF10 PLCB1 MAML3 KDM6A GAB2 MAN1A1 PICALM ARIH1 MRTFA WWP2 KANSL1 CUX1 CCL2 FNDC3B IFI6 CCL7 CYRIB CYRIA ARHGAP26 TBL1X ZFP36 NFKBIA SIPA1L1 ISG15 DOCK2 AGTPBP1 S100A9 RAP1A PIAS1 DNAJC1 LRMDA SMURF1 S100A12 MKLN1 SLMAP TEX14 FAM168A TNFAIP3 LY6E MAP2K1 TAOK3 EVI5 ZFAND6 ETV6 BTBD9 SPPL3 UBE2E1 NCOA3 KDM2A SNX9 FBXW7 NFAT5 RCOR1 ARL15 SPIDR SH3RF3 ACAP2 DENND5A PIK3R5 PPP3CA MINK1 QKI COP1
Column: 41467_2025_60276_MOESM8_ESM.xlsx-Sheet1-Unnamed_1

Genes (770): TIMM17B TMPO ARHGEF3 SLC7A6 POLH SLF1 FTO DRG2 ATXN10 CANX LMO4 CCSAP CTSB PARD6G WDR91 CCDC88A SBNO2 TLNRD1 HBB PRRC2A GLRX NUDT5 LGALS3 C5orf22 EPS8 ZNF100 CENPT FGFBP2 PRKCE TMEM138 LTA4H CEBPZOS RFK FLNB PAK1 CDADC1 LRRC59 LRRC7 RMDN3 GRIPAP1 LIMS1 MRPL36 EGR2 ZFAND3 CCNYL1 R3HDM1 MASTL RAB4A TOGARAM1 RSU1 TRPM7 LETM1 PLEKHH2 MCM4 ZMIZ1 ADAT1 TRDMT1 CDC50A IQSEC1 PLEKHG2 HEATR5B NBR1 TRAF1 PITPNA BMPR1B UBE2D4 HK1 PODXL TMEM267 RASSF2 MOB2 EPN1 ELK4 ACYP2 MRPL46 TUBGCP5 MRPS31 MPV17 SAE1 PET117 SLC35E2B RALBP1 ZNF569 UBXN6 BTN2A1 WDR48 RNF166 UQCC5 CBX7 BLTP3A PEDS1 SPATS2L GFPT1 TMX1 ZFYVE16 ZNF66 TVP23B BRCA2 PIGB HERC6 ITGB1BP1 SEC61A1 GCNA TAB2 ZNF563 LRR1 WDR3 PHRF1 SPIDR PTPRA AIDA SESN1 NOL6 IL16 HMGB3 ZNF600 PSMB9 GTF2I CHLSN BPNT2 TYW1B CLDN11 WDR11 FGFR1 UBE2W RBM15B DNAJB2 GLUD2 RANBP10 PDCD11 JARID2 ATG9A AGPAT5 EZH1 ZNF428 APPL2 DHX16 NAA38 ATXN7L1 FILIP1L MITD1 PIK3CD CXXC1 KLF16 ZKSCAN8 DCAF15 CMTR1 SPOUT1 GNPDA2 DGKE QTRT1 HSF2 SCO1 MEI1 C2CD3 IAH1 B4GALT3 TBC1D4 UTP3 ZNF570 MEF2A ARID5B LCMT2 MAN1B1 ATG7 TCEANC2 IFNG NOMO1 UTRN ZBTB18 SSH1 TBC1D22A TRRAP OPA3 NFYC ZNF552 URM1 PTCD1 HLA-G HLA-DPB1 NHP2 GSTO1 FASTKD5 WRAP73 CHN2 SRFBP1 NQO2 HTT C2CD5 ATAD3B TMEM242 GNLY TRAF4 RAB9A COQ8A CDC25B PCYT1A KXD1 PARP4 SNRNP48 NSUN3 RHOF DRAM2 LTA VPS11 SWT1 SHFL SELENOI CNOT6 NF2 TRMT1 MRPL11 WDR19 ARL1 BIN1 GTPBP10 POLG CASP2 ZNRF2 EIF4E3 PRKCQ PDE4DIP PARD6B CEP104 MTX1 XCL2 SUCLA2 GZMB INTS11 NKG7 ADAM8 UBE2M UGGT1 TBC1D10C GZMH STK35 BUD13 SLC33A1 TSEN15 ADGRV1 UNC119 POLR2H CNP MED25 NRDE2 SLC61A1 LIN7C ANKIB1 FANCM TBP HLA-DRB5 LIN54 XPO5 LDLR SART1 NDUFAF6 PHLPP2 ZNF43 RBM12 ZNF587 ABHD18 RBBP8 DYRK1B NBPF14 RAB28 THAP6 RETREG3 SVBP NFU1 SETD3 PHF5A CRACR2A RGPD2 MFN1 THG1L PDE11A PIK3R5 CNNM2 ADI1 TRAPPC3 FGD3 ZNF749 WASHC1 TXLNA DDX23 LRP2BP FAM149B1 CFAP97 MRE11 AHDC1 ZSWIM8 FBXO38 MED13 LRRC37B SETD4 UFSP2 MTFP1 ASB3 PAAF1 TNFRSF10B WWOX TRIM56 SNRNP35 LSM10 TYK2 U2AF2 ZNF407 FPGS TAF4 PDCD7 FEM1A DGUOK MOK TMSB4X SNX14 LAMTOR4 MRPL34 PPP1R14B KLHL2 IFNAR2 CD63 TRAPPC6B DAAM1 ARHGAP1 TCIRG1 FARP2 ARID3B FANCD2 IPO9 ZNF384 MICAL1 MRPS18C ZNF274 GANAB MAP3K11 HSPB1 EID2 TOMM40 DYNC1I2 C1orf174 RALGAPA2 CD8B FAAP20 DCAF8 PABPC3 LRCH3 MCM6 GBP5 PEX3 NBPF10 TRIM38 TNF GNA12 ZBTB49 FAM53B EIF4EBP2 LONP1 MTERF3 SNX5 ZNF777 RER1 TXNDC16 NIPA1 VHL DDX42 PRR14 CETN2 GTF2H1 TRMT13 RFC4 HSD17B11 ARL5A MFN2 MYEF2 DIS3L2 PCID2 STIM1 KSR1 SFR1 APPBP2 RAB11FIP3 TRAPPC13 ALG9 TCF20 KTI12 NOM1 BIN2 LARP1 AK6 FEM1C MCTP1 USE1 EML3 IFIT2 ENO2 SKAP1 ZDHHC12 TSFM SEC61A2 SGSM2 MSI2 USF2 CLCN3 HDLBP PHF11 MAP3K7 GAREM2 LPAR2 EOGT NDST2 MGAT5 ITM2C UBXN2B CFAP251 PMM2 ANKH SDR39U1 MLEC NFATC1 KHSRP NR2C2 ZNF580 TRA2B SLC15A4 ESS2 SLC60A2 TMEM184B LRCH1 ASH2L ZNF875 ATP6V0A2 RWDD4 SLC35E3 ZNF574 ACD TSPOAP1 RABL6 DHX57 ANAPC4 ZNF487 NUP42 INIP ACOX1 XPNPEP3 IBA57 TAF5L NCK2 PLCL2 IPMK PFKP GZMM EIF5AL1 CXorf38 TTLL3 CFAP410 SLC35F5 MRPL40 CHST5 VAMP4 C6orf136 ZNF417 ZFYVE27 CTBP1 ANXA5 PHF8 FAM117A CDC34 CCT7 LRRC8A APBB1 TKT ZNF10 NDUFA7 GFM2 THAP4 TENT4A TTC7A S100A4 NHERF1 WEE1 DNAJC24 ZNF808 NKX2-5 PTK2 ICA1L PDAP1 ZNF101 SH2B3 TIMM9 PLEKHF1 CDK6 PTRHD1 TMSB4Y GMDS MTMR10 AAK1 IPO11 HNRNPA1L2 DRC3 GGCX NT5DC3 ZNF383 PAQR3 SLC25A46 NOCT MORN2 TOR1B H2AC18 ANAPC7 METTL23 MTLN ZER1 SIPA1 TOLLIP WDPCP PRDX3 KLF6 KLF7 SLC25A16 ZDHHC18 PIGC CACNA1A LAMP2 ATP5F1D NFKB2 YDJC ZNF154 NBAS KAT5 E4F1 ZCCHC17 CMC1 NHLRC3 AVL9 APPL1 CFAP36 KLHL20 ERAP1 B4GALT4 TMEM231 POLK ABHD12 OGFR LRRC37A2 CIZ1 POLDIP2 ZNF699 SMS NOL10 PRRC1 ADPRHL1 FYB1 RFC5 IDH3A NUMA1 VPS25 GNL3L SMC1B MAPK14 C15orf40 RBL2 C12orf75 LANCL2 ZNF236 ITPRID2 GNPTG PEAK1 NMRK1 HAUS8 LRP10 EXOC3 SCYL1 LRRC57 MYO1F EXOC1 LEO1 PCGF3 KIF3B HLA-DRA WDR5 ZNF445 MARK2 SRCAP ZNF714 BAG2 EFR3A LEF1 ARL13B COX7A2L SUPT3H MON1B ZNF264 TMEM219 BTN3A1 CMTM3 ZXDC FAM117B PARVG DOT1L RPL38 ZNF143 NUDCD3 GCHFR MRPL43 PANK3 ATP1B1 H2BC21 RPL36A SPATA22 ZKSCAN1 DRAM1 TCEAL4 ZNF408 TJAP1 DNAJC10 CD59 PYHIN1 AP1S2 SPINT2 MINDY2 CLSTN1 SYTL2 DHRS7B PDK3 KRIT1 KCTD10 COPS7B ORAI2 ZNF3 ZNF468 IDH3G CERKL ICE2 SMYD3 CHURC1 N4BP3 EMP2 CCDC157 CD3G FAM193A CCDC7 HARBI1 STARD3 ERGIC1 ZNF75A CEP170 NBEAL1 NBPF1 TRIM59 AARSD1 ADSL FIS1 NAGPA PHACTR2 AKTIP POLR3F BLTP2 TMEM165 PRR7 RUFY2 BRF1 UNC50 NFS1 ZNF33A PKD1 ADA POLE4 KCNJ16 SGF29 AKT2 CAMK2D PIP5K1A COQ7 ZNF197 AAGAB TPRG1L SYT11 NOC3L PPAT COQ6 IFT22 ZDBF2 ZBTB17 ALDH9A1 COG1 ACAT1 ZMYND11 BATF PIK3R4 CCDC88B EPS15L1 IRAK1 AGPAT4 MRPS24 TRAPPC2B UBE2L6 CENPN INTS4 ZBTB38 ACOT13 ME2 BBC3 RNF14 TM9SF1 CCDC97 TMEM223 CEP20 BTBD19 DDX19A IKBKB ENC1 ZNF429 BRWD3 PDCD2 C3orf38 SOX4 WDR59 BRAT1 STEEP1 HCFC1 IP6K1 PMS1 COX11 RGPD1 WDR44 NKRF RDX HIF1AN WASHC3 MRPS28 MPHOSPH9 WHR1 TNFSF13B KIF21A COMMD8 AMBRA1 ERI1 CCL4 ABCD4 TSTD1 BSDC1 HOXB2 ISG20L2 GRTP1 HAT1 SERINC5 SIAH1 NFRKB GMEB1 DNMBP ATPAF2 DIPK1A COA6 RRAGC CYB5A STXBP2 NPIPB11 CASZ1 NNT RUFY1 DHX37 MIX23 SEC14L2 CHKA HERC4 ZNF557 FBXW2 SGMS1 TMTC3 TMTC4
Column: 41467_2025_60276_MOESM21_ESM.xlsx-Sheet1-Unnamed_2

Genes (1397): THUMPD2 SQLE MTPN AP3B1 IKZF5 GDAP2 UBE2J2 FOXK1 SLA2 GPN1 TRAF3IP3 LTAP1 ETS1 INTS15 RGPD8 SEPHS2 PPIH TAF9B GLA LSM12 TAPT1 MAPK8 AKR1B1 KLC1 TBC1D1 H1-4 BTF3L4 NUDT3 IGF2R LTN1 SNRPB SPIN1 CXorf65 NUCB2 BBS2 BAG4 YEATS2 GGA3 PPP6R1 PUF60 ZNF217 ST3GAL5 CEP290 S1PR4 DCX MCPH1 IMPA1 MTHFS PDE12 HERC5 ZNF431 PPP4R2 ARFGAP2 REPS1 OTUB1 SCAF11 FASTKD4 SLC9A6 HNRNPA1 UTP18 RUNX2 ARAF LATS1 IL32 DNAJA2 SLC39A9 MAP3K3 EOMES ATG2A ZZEF1 LCLAT1 IBTK HSPA9 TRAPPC1 MNAT1 DCP1A KLRK1 DYNC1H1 USP16 CHMP3 H1-10 POLR2E SFT2D1 PITHD1 KCTD9 CHD2 SIDT1 PTOV1 VPS37B MON2 KDM6A C12orf43 ADK HRAS AREL1 DOCK11 KCTD5 UBE2F SDHAF2 MAPKAPK2 SERTAD2 TMUB2 SHPRH KPNA3 NUP205 BRI3 EIF4G3 NCS1 SYAP1 TRAFD1 MED1 FAM169A MAPKAPK5 GTF3A RLF DMAC2 KNG1 BEX2 PIN1 HIPK1 MX1 EIF1 MAST4 PARL RB1CC1 CARD19 RTN4 RNMT SP4 GXYLT1 TAF15 HSPA5 PALS1 CARD11 NDUFB4 INTS14 GLO1 NR1H2 RPL7A USP37 CCNG1 SUMO1 RECQL RPS15 SNRPA MCFD2 NUBP1 CLPTM1L ZDHHC3 PAXX EID3 ATAD5 EDC4 RBM19 HSP90AA1 GNB5 DDX27 CYP51A1 RPS20 OSBPL3 SEC23IP SUCLG1 RNF24 MICU2 GTPBP4 FYTTD1 SEC22C ZHX1 CLEC16A ACAP1 UTY AGPAT3 MKNK1 DEPDC5 GAS7 RASGRP2 INTS8 ZFPM1 TRAF5 GNL2 UBIAD1 ELAC2 MT1E MAIP1 DGCR6L MT-ND1 GAR1 MRPL42 CD83 XPA DYRK2 ERLEC1 USP4 FZR1 GPN2 SLC37A3 CTDNEP1 LRPPRC ATP5PF TESPA1 TIMM17A CARD8 CRELD2 MRPS2 RPS11 MRPS27 CD226 SENP1 VAMP7 USF1 EIF3F WRN SNRNP200 ASCC3 MRPL3 GPAT4 HLA-B TMEM258 PPP1CB MYDGF OXNAD1 DENND4C WDR20 ZNF586 C17orf75 SIMC1 RPAP2 PATL1 SSR3 UBXN2A SREBF2 FAM43A EIF3B TTL CNOT9 ATP6V1A RNF44 ANAPC5 NFATC2IP S100PBP TIMM29 WIPI2 THOC1 SGK1 WDR7 MKLN1 PSMB5 PARP16 CAMTA1 AAMP RPS13 ATP11B AHI1 SLC25A6 NUDT19 EPC1 BCL6 BLOC1S3 FBXO25 THOC7 ABTB3 PPP1R12B USP14 RNF25 SLC75A1 BOD1L1 AGPS PIGH ZNHIT6 ODF2 CCNK TAOK1 ZNF525 TMEM167A RNPS1 C3orf62 ZDHHC7 FLAD1 LY6E DDX19B TRAF6 MCM7 SMARCB1 SEPTIN7 CDC37 MEX3C UCP2 EZH2 C1orf35 PSMC4 GSE1 NUBP2 ALG2 PDHB CBFB NR4A1 VPS50 SRSF4 TFAM KAT6B SET CUX1 ZNF331 ZNF484 RPS3 SLC25A14 SAMD3 RPS4Y1 ZNF540 SENP2 TM9SF4 RNF13 DAGLB UMPS RPL12 DTNBP1 SEC13 SLC41A1 MRPL1 SUDS3 TOX4 PNPT1 PRP4K KMT2D REXO1 ZCCHC7 FTSJ3 NOL7 TMEM41B RPS29 RPP38 ESYT2 PLK2 LMBR1 BMAL1 MDM4 GIPR USP42 PLEKHF2 NDUFS5 NAP1L4 MORF4L1 ANKRD13D CKAP5 TMEM245 CLASP2 NSL1 RPS6KA5 CRYZL1 ABHD13 TSPAN14 DTD1 NOC2L MED30 SLC5A3 FAM193B UTP20 SRF STK17B APRT WAPL CRIP2 CYBA RRP12 DNAJB12 TADA2B ZNF136 AHCTF1 RCN2 SMAP1 PIGX NAT10 RPN2 VCL FRS2 USPL1 XRN2 ZRANB1 BTRC NRIP1 KLHL36 TRMT5 CYTH1 PUM3 DTHD1 FAM120B RPL35A UCHL5 XRRA1 NUP188 SCML1 KLF3 NUP35 MRPL58 FAM177A1 MED23 HIF1A FBXO3 COMMD9 P2RX4 RAP2C ATXN2 EIF3H TMEM156 HCFC2 MICOS13 SCAP XTBD1 ETF1 ALKBH7 GPHRA MBIP CCNI TSLIG3B MACROH2A1 PIGG ERV3-1 ZPR1 ZNF211 MAPRE1 DMAC2L LTV1 PEX2 CRIPT MTOR TMEM11 PDE3B RPL27 COPG1 TCF12 ERO1A PJA2 MFSD6 TMF1 TBL1XR1 SLC35A3 OSBPL2 GID8 ATXN3 MPRIP PXK SNX13 GFOD1 SAT2 PHACTR4 LRPAP1 PHLDB2 ACAT2 HMGN3 TNPO1 SMURF1 DGKZ GHITM GNAS TYW3 AASDHPPT PWWP2A TOR1A CAB39 ZNF326 SRI STX4 BTD DHX40 EIF2S3 ATG14 CCDC69 IRF2BPL DOP1A CTSW GTPBP6 ADRM1 NAB1 SPATA2 DSTN JAK1 GSPT1 ELP2 SNX6 ATP5F1A PGRMC2 MAGT1 CEP95 ATAD2 DPF2 WASHC2A FAM204A NUP37 C15orf61 SAP30L TMEM126A MIMS1 SMIM10L1 GADD45GIP1 SARAF WBP11 BTBD10 CAST PPP2R5A ALG3 NAP1L1 SEPHS1 TBC1D17 MED4 VPS26C HNRNPLL ABHD17B PRKRA PNRC1 HINT1 UBE2Q1 NRIP3 PHC2 ZNF91 MUL1 MTMR6 DUSP12 KIF21B TRIM11 MRPL52 PCM1 RBM27 MRM3 STARD4 ECI2 REV3L TMEM147 FANCI RADX PDLIM5 ASF1A BTBD1 RPL39 APTX IRS2 BIRC6 DDX10 NAAA MT-ND5 MPHOSPH10 CYLD TPR SNX25 DHX35 DHX9 SDAD1 RIT1 MAGED2 SS18L2 CDC40 MYH10 MAP9 VBP1 POU2F1 RPL37A ATP2B1 L3MBTL3 SNX4 ZNF706 CHMP7 CD99 ICE1 MRNIP EEF1A1 ZNF410 VAPB SRRD TNKS2 PAPOLG RNF125 SCYL2 H3-5 PMPCA HMGN2 MTSS1 MAX GLMN GPCPD1 UFL1 VPS4A TEX10 STK26 DDX21 XCL1 PSMD6 PGM3 HMGN1 ZNF675 AP1M1 SNAPC1 PSMD4 RPS3A ILF3 ODR4 VEZF1 RPS6KB1 PGGT1B TMEM131L TMEM230 ELP1 MED28 RBMX2 ITGB2 VRK1 CAPZA1 ARHGAP9 SNU13 LSM7 EMG1 MAP1A WDR45 RPP30 B3GLCT TBL1X GSK3A VPS9D1 KCNJ2 FAR1 H2AZ2 SRM PLEKHM2 TUBB FASN EIF4EBP1 DYM COMMD2 IVNS1ABP COG7 KLF13 CDYL NEK9 ZNF426 RPF2 SS18L1 MTREX RRAS2 H3-3B THOC3 ADD1 CHFR TRIM22 SMIM13 EXOC5 ALYREF TUFT1 CD2AP UBA52 EFL1 PREP TBC1D23 OSBPL7 MRPS18A RAB3GAP1 CCDC57 RELT CFL2 ZBTB21 RALGAPB ZNF18 XPR1 MRPL2 SMNDC1 RPL28 LDHB SLC20A2 MINDY3 MTMR3 AP2B1 EEF1D MAP4K1 TTC3 MRPS26 ARMCX6 HGSNAT ADAT2 ZNF292 IGHMBP2 TP53BP2 PHAX SGTA ECE1 PIK3C2A RNASET2 JTB AKAP10 HAUS2 CLK3 THRB SPDYA NT5C2 WDR53 C6orf89 SLC38A1 MAFF SURF2 CNOT11 SOS1 PSMD1 USP36 RPS16 GZF1 FAM222B MIER3 NVL GAN DNAJC21 HLA-DRB1 CCDC93 TIMM22 KLHL7 SAR1A STRN CERT1 P2RY10 JOSD1 ATG4B COPS3 ZNF324 PITPNB PDK1 RPL26 H1-2 PTPMT1 PAK3 ASNSD1 NOL11 SON TMSB10 TENT5A CPEB2 MT1X GABPA MRPL9 MX2 AGAP6 SUMO3 C14orf119 SURF1 STRAP RAB5C TMEM127 PDIA6 DIS3 RELL1 FBXO31 CHMP4B SNRK SNRPE CYB5R4 PARP15 GNPTAB ITGA5 ABCB1 VAV3 RFX2 SAMD4B PELO ERAL1 SMU1 BID FBXO9 ACBD3 ERP27 ACOT7 RBBP4 COPE UBALD1 SMARCAD1 ZNF420 OXCT1 CD7 CARS2 BCAP31 RIC8A BRMS1 MOB3A ARHGDIA PLEKHJ1 TRMT44 ATXN7L3B TMEM167B SENP5 RFTN1 DOCK10 TCF7L2 UBLCP1 TMEM71 SDHC ASMTL AREG PRPF40A RAC1 SPTLC2 DAP SCAF4 NRAS SPTBN1 SNRPA1 YIPF6 SLC24A1 CMTM6 PRKAR2A GIGYF2 CNOT2 LRRC8D SHISA5 COMMD7 NOB1 ZNF800 ANKRD37 LMTK2 SNRNP27 ITPKB HEBP2 NBPF12 CLK4 CLPX VMA21 GMEB2 SRRM2 MYLIP RBMS1 CCDC124 SRP72 RPS19 BIN3 SNX3 PRXL2C KIF27 MAN2A1 PARP8 TAGLN2 BAZ2B MAN1A2 RPA2 GNA13 RAB1A MT-ATP6 TRAPPC2L SIVA1 ASCC2 DCAF4 RBL1 NDUFB1 TMEM183A RREB1 NPIPB5 IMP4 SLC25A36 TUSC2 EAPP RPS28 ZNF317 SMDT1 PCED1B RNF213 TMED9 TPM3 HLA-A MED17 ZNF184 ZNF766 NOA1 NOP2 CAMK4 SNRPF CBX5 LGALS1 HMGXB3 VAC14 VIRMA BMS1 MBTD1 MT-ATP8 SYMPK SURF6 LRRC8B CHPT1 ZDHHC20 FMR1 PEX14 NAA30 ADPRS TAF13 FYRD1 TOMM34 JKAMP R3HCC1 TRAM1 TRUB2 USF3 MVD FRMD8 FAM76B PELI2 PAFAH1B2 TRIM37 RPS25 HEXB SMG7 CDK11B MYO1G MRPL45 PRR14L SYNGR2 NECAP1 CCDC25 PRKCD CNN2 CDK2AP2 SDHA EEF1E1 MAP2K3 SLC30A1 PFDN2 RAD17 RPA1 VTA1 TRIAP1 SLC16A10 TRMT61B METTL5 ZNF571 LEMD2 CALM3 FNIP2 LONRF1 GSTP1 NCSTN DPH7 PLAC8 EXOSC7 MRPL41 KGD4 TMEM203 RAD23B ERAP2 PTBP2 CEP76 DPP9 KIAA1191 ADNP2 CEP63 TRANK1 HMGCR SVIL PLPP5 RSL1D1 DNAJC2 EIF3I THOC2 DDX3Y CCND3 MRPS15 H2AJ CARNMT1 CNPY3 TMED2 NHSL2 CRTC3 VRK2 CHTOP ETFDH MDM2 TTC21B NCAPH2 NAA25 MAP3K5 ENOPH1 UBE2O ZUP1 ATP8A1 RNPC3 USP38 SMIM12 CDR2 TRNAU1AP NF1 VAMP2 STOML2 SMC3 MFSD8 C4orf33 UCHL3 PDIA3 ERGIC3 STARD3NL H3-3A AGGF1 MAP3K1 PTDSS1 STX3 ARPC2 BNIP1 SLC23A2 FTH1 UIMC1 ISCA2 EMP1 ABL1 DCUN1D5 GPATCH2L RABIF SYPL1 RWDD3 RAD21 CEP83 MGST3 FBXL20 TGFBRAP1 NDUFAF4 CAPRIN1 SLC9A1 DPYD ABRAXAS2 TMEM263 UQCC4 ZNF107 SORL1 UBE2D3 SEC22B IL1RAP IDH2 IDI1 WDFY2 ZSCAN22 XRCC6 PHF20 CCNL1 ITPR1 SERPINB8 RAC2 TTF2 NELFA CAMSAP1 NUB1 MOV10 ATG16L1 MRPS23 PPP6C DCTN2 MKRN1 PARP12 ANKRD13A PFKFB3 RAB11B S1PR1 GALNT1 SRP14 RHD JADE2 AKIRIN1 NENF KDM1A MRPL44 PBXIP1 TMEM184C TET2 CSTPP1 MCM5 DENND10 KPNA5 SSH2 PRPF19 PAIP2 PLEC BAG5 TRIP12 PDE4D SLC1A5 UPF3B ACBD6 BORCS5 RPL27A IER3IP1 ISY1 GPRIN3 ADD3 SFT2D2 NSMCE4A RAB5IF USP9X YARS2 MYO19 NCOA4 PRKCA RIOK2 DZIP3 R3HCC1L FAM91A1 ENSA SLC2A14 DDHD2 GBF1 HLA-E ANAPC10 CCT6A TNFSF8 RPSA STK38 RPL4 NDUFS1 PDE8A ELOB CNOT1 NICOL1 PCNT SETD2 VCF1 KANSL2 LAMTOR5 SMN2 USP10 TRIM52 IKZF2 GPSM3 ARB2A HUS1 TMEM50A RBM33 NUTF2 SPPL2A KLHL6 RIC3 GMPS ZNF44 TNK2 HDAC3 TCF7 HTATSF1 CLTA YES1 DDX51 ELL2 ARL8A IPO5 NCOA5 MTF1 CHD9 EXOC2 ARFGEF2 PAK1IP1 DNAJC19 LASP1 RGS3 YY1AP1 CIRBP TSC1 DYNLT3 NUP93 GCH1 ANAPC15 NCOA3 PDCD5 CHD7 URGCP H4C3 TUBB2B CCNY COPS5 TMEM87A KBTBD4 UBE2I RABGEF1 UFM1 GLOD4 TUT7 MMGT1 HPCAL1 ZNF592 CD37 ELMO2 TRA2A HNRNPU CCM2 PIK3R1 PDPK1 HNRNPF NSMAF LACTB EP400 NDUFV2 STX18 SEC23A TCERG1 GRK5 TBK1 PEX1 AP3M1 GUK1 IARS2 NTAN1 JAM3 SENP7 SEC63 ARFIP2 PARP14 USP3 HERC3 PRDM4 PSTK CDKN2D SFXN1 NMI ATG101 XPOT NR1D2 UBE2V1 MRPL39 RAB11FIP4 TAMALIN PSMB1 SMC5 RAE1 CSE1L ZC3H15 PPP2R5E FBXW11 WHAMM KDELR2 TRIT1 RING1 PDE4A ZNF84 APBA2 UTP23 ZCCHC10 PABPC1 EMD PDP1 RAB11FIP1 NSA2 SETDB1 NFE2L2 VCPIP1 ERGIC2 TLE4 ATF1 CHST12 ZEB1 AKR1A1 P4HB PROSER1 CD55 SSBP1 C1D H1-3 GOLPH3 SLC25A25 NOAZFP TBC1D2B CTNNAL1 DYNC1LI2 NFKBIB RPL18A PDCD4 IL27RA SNRPC RIN3 DDX54 PAPOLA SLC2A3 MATR3 TMEM181 ARL6IP6 CHRAC1 AMPD2 ABCE1 KLHL5 PPIB PRNP TMEM14B MYD88 TSEN34 TMEM87B KLRB1 ABCA1 RBM38 WARS1 FKBP3 PHF3 ZNF146 HNRNPD EIF2AK4 UBE2L3 RAB8B DPY30 NPIPA1 FAM120A TPD52L2 N4BP2 CTBS MPZL3 SYVN1 PPP4R3A METTL26 NUP107 EIF2AK2 STK38L SACS BIRC2 PFDN4 YTHDC1 SNX9 MAGOHB CENPV FBXL12 ZRANB2 ARPC1A SLC30A5 RFX3 USP39 RAB22A MSH3 MED14 TXNDC9 ABITRAM TMEM123 PACSIN2 SAMHD1 GTF3C3 RYK FCGR2A VAMP3 ANAPC11 TBC1D7 IDS HSF1 HIVEP1 SIK2 TIMM50 RIPK2 LPGAT1 NSUN2 SLC25A3 MANF SLC66A2 LUC7L TUBGCP6 KMT5B TASP1 TTPAL PPM1G GPATCH3 GAB2 ZNF611 RAB2B IFNAR1 NBPF9 HMGB1 HLA-C PRELID1 SCARB2 BCL3 NOPCHAP1 DNAL1 PES1 PHLDB3 SRSF9 STX1A CD46 EXOC6 RNASEH2B KRR1 RPAP3 MR1 ILRUN MAP1LC3A SGTB CDK11A SLC44A2 RPL24 ZAP70 TPMT MAP2K2 NPLOC4 PUM1 TSR1 GRWD1 NUP85 HNRNPR FBXL5 RPL14 NUP214 CLINT1 NAA16 DOCK2 ERBIN CYB5B PRPS1 BMI1 TADA1 STRADA BAP1 DUS3L ANKRA2 DPY19L1
Column: 41467_2025_60276_MOESM21_ESM.xlsx-Sheet1-Unnamed_7

Genes (589): CHD1L ZKSCAN8 GSTO1 TMEM87B DDB2 ZMYM2 DENND10 DAGLB SLC7A1 VAPB GADD45G ZNF654 LIPA RBL2 LSM12 MLH1 CALM3 TTF2 POLE4 TMC8 MTRF1L C1GALT1 EI24 ALKBH7 GTF2A1 GNPTG BTBD10 OGFOD1 TRIM22 CNPY2 IL23A LETM2 SCYL1 ORAI2 FAM120B SUPT3H WASHC3 COPS7B GNL3L ETV3 TRMT61B EXOC5 NUP155 LDLRAD4 TLNRD1 ZCCHC17 SAP30 SCO1 TAFA2 ATAD3B CEP164 H1-4 TYK2 POLR1H PPP1R13B PDCD11 VAMP4 DOCK2 MXI1 NAA25 BAZ2B DAZAP1 NBPF9 SLC24A1 NF2 TIMM10 MYO19 RUNX2 ADPRS ZNF407 TAF12 ST7L IRAK4 CCT8 EIF5A AGAP6 ETS2 CEP120 MAN1A1 KCNA3 TRAFD1 TRMT13 ARHGAP9 GATAD2B JAM3 TMEM14B MAP4K1 DZIP3 MAFF NDUFS7 NUBP2 SEC22B ZNF146 LRRC23 FRS2 NCOA5 TMEM167B CFL2 GTF3C3 TGFBRAP1 CHSY1 RETREG3 PIP4P1 UBLCP1 NUDT19 ZNF563 PRDM4 ATAD5 SRSF8 DRC3 GPHRB ZNF473 GSTO2 MEPCE HPS4 NDUFAF7 PPA2 EIF2D DNAJC10 CD52 DBR1 FTSJ3 MACF1 RFFL PARP12 SNAP29 VPS33A MTHFS FAM43A MT2A ZNF827 CTSC CTBP1 FANCM ZNF552 TNFRSF10B DEPDC5 CFAP251 C17orf75 PISD RBM15B PHACTR4 MNT SEC24D HPS5 MCFD2 BABAM2 DDX19B NOB1 MPV17 AGPAT4 PPME1 MRPL36 EIF4EBP2 SBNO2 APBB1 FTO RAC2 TMEM208 TRRAP UQCC5 WHR1 PMM2 QTRT1 EPM2AIP1 COQ7 VPS4A RASSF1 FAM222B ZNF714 SRF GZF1 CAB39 MALSU1 DGKZ H2AC20 C5orf22 FAM193B WWP2 TMED7 MAEA PRPF19 COMMD2 MYO6 IPO9 DENND6A ITM2C APPL2 CALM1 PRPF18 TUBGCP6 DUS1L AIMP1 ATE1 REX1BD SPOP SLC20A2 RAB33B RRM1 LRRC8A TASOR TTPAL NUMB HIP1R FARP2 TSSC4 RASSF2 ATPAF2 DGUOK PCYT1A STK38L PSMB5 IFIT2 METTL23 OTUD1 ATG2B NEDD1 ZNF749 NOC3L AKT2 LIN54 PRR14L AMZ2 LANCL2 ZEB1 PRKCB URGCP ZNF428 INSIG1 SAE1 TTN ERCC6L2 RGPD2 SH3GL1 TRAF1 BRWD3 DIP2A MRPL2 MBD1 GARRE1 BLTP2 CCDC28A DRG2 UBR3 KLHL8 VAMP3 NHSL2 ZNF814 NUP37 ZNF91 APOL3 SHQ1 FBXO31 DRAM1 ERG28 PRRC1 SART1 ZNF584 CLK3 DTD1 RAPGEF6 MAP3K4 PIK3CG ATF1 EIF4E3 RNF13 FAM241A HLA-A FIS1 TIMM8B ESS2 AURKAIP1 RTCA TIMM17B C9orf72 SAMD3 FOXO3 DHX16 MRPS18B RIGI SNRNP48 DPYD VEZT LTA FAM117B HARBI1 RNF24 DPY30 ULBP2 MRM3 ZNF410 PARD6G ERAP1 ARL5B MED25 SUCLG1 ETFA PRR14 GZMM CDYL IDH3A FAM120A YES1 ZNF22 UBA5 DOCK9 ZNF100 RIC3 ZBTB18 TBC1D10C ZBTB20 ANAPC7 BAIAP2 IKBKB ITGA5 RCC2 AGPAT3 MRPL58 RELT SETD3 MRPL44 PRKCD NXPE3 NDUFS2 PRR7 R3HCC1 ARMCX6 MRPS2 STX16 RASGRP2 RBM12 AP4B1 FBXW4 ASMTL PRKAG1 RABEP1 TRIM24 PLAC8 BTBD19 UTP20 BAG2 SLC41A1 MT-CYB SPTLC2 RGS16 AKR1B1 PURB GTF2I COMMD9 EGR1 SYVN1 BIN2 MLF1 BCL6 NBR1 EPS8 CHFR MRPL46 SCYL2 SPG11 KTI12 SUPT20H SUMF2 RAB11FIP1 MRPL40 SLC35E3 ANAPC1 NKX2-5 MGRN1 PTPMT1 SLC33A1 BCL2L13 ACOT13 GALNT2 TSR2 RFTN1 IDH2 NAA35 SYNJ2 MOV10 RBIS B4GALT3 CARD8 TRAF3IP3 PWWP2A HLA-DRA DYRK1B NR2C1 C2CD5 ARHGAP5 VDAC3 TMC6 ATG16L1 RAD54L2 CARD11 MON1B CD226 SMIM7 GPR65 EID3 HSPA4 CBFA2T2 XCL2 SMG5 BACC1 ABCG1 LDLR GIT2 DYNC2H1 PGGHG SS18 ATR SEC14L2 ZNF875 SEC23A PDLIM2 SPATA22 ACYP2 ANKRD13A ENO2 SLC7A6 SCAP SINHCAF ADSL LDB1 ANAPC4 NCOA3 NDUFB1 TMEM231 FASTKD4 CDK16 VPS29 DIS3L2 LPIN1 ZFYVE27 DHX35 ADIPOR2 SLC25A44 MTMR3 UBE2D4 CENPV H2BC21 RPS16 DDX31 SLFN12L TMEM41A ZNF254 TRUB2 C3orf62 ATF7IP2 FOSL2 SEPHS2 STIM1 ECI2 MRPS28 MRPS31 SLC45A4 TAF15 ADA RBM6 TVP23B TRIP11 TMEM71 ZNF217 NKRF CBX5 PARP1 ZNF426 MINDY2 BMI1 ZNF136 RCOR1 NEK7 NDE1 BAZ2A WDR54 NSUN4 SMYD3 TNK2 PAQR3 ITFG2 SRFBP1 CFAP410 AHDC1 RBMXL1 CSNK2B LASP1 TOR1A EGR2 UFSP2 FER AZI2 TMEM203 UBAC2 ZFPM1 RFK GMCL1 TRAF6 NCK2 ZNF14 CHD9 UBP1 ZNF160 CCNG1 ZNF184 GORAB PELI2 PJA2 EXOC1 CRACR2A EIF5AL1 SLC25A25 PASK COG7 ELP5 DRAM2 STX4 CSTF2 REXO4 ID1 SACS MED29 ACSL4 CDKN1B F8A1 TAF8 DCXR AP3M1 CERK EDEM1 RPS18 HELB SESN1 MYO1F PARVG CWC22 ZNF821 TNF DNPEP CEP78 SPIN1 CYTH4 BTN3A1 NOA1 AP5M1 SGTB NOM1 SP2 TBK1 RAP1GDS1 DGKE RBM27 CMTM3 CRCP NBPF11 TRAPPC13 BRD9 LEO1 MDC1 MTMR10 RAP2A ANKRD42 MED9 UBA1 KLRK1 TMEM223 PARD6B WDPCP FASN PARP6 ANKIB1 RPA2 ARL8A NT5C2 RING1 VAC14 CCP110 TNFSF13B TNPO3 ZBED5 PSMD10 MASTL PEX1 IL2RB SIK2 CRIPT HERC6 PDE4DIP LRCH1
Column: 41467_2025_60276_MOESM21_ESM.xlsx-Sheet1-Unnamed_12

Genes (581): SLC7A6 AGTPBP1 DCAF15 RPL37 MT-CYB MOK NAA25 TMOD3 KLC1 SIDT1 CARD8 C8orf76 TRMT13 DRAM1 ERAP2 TRAT1 ACADVL WRAP73 USF2 LETM1 NQO2 UBE2Q1 ACYP2 RPL28 ZNF184 PTPRA HOXB2 IFNAR1 WWOX MRPS31 STAT5B ANAPC7 HPCAL1 CEP290 GALNT2 SPIN1 WDR55 PELO SYTL2 FYTTD1 ABHD13 PPAT EPS15L1 ACOT13 ARL5B MYO1G FAF1 DENND6A RYK TMEM127 WDFY2 CYB5R4 RAB2B TSR1 TENT5A SMIM12 HSF2 TMEM71 PDE4DIP ANAPC4 CHEK1 KLHDC4 VTI1B NSMAF NDUFB1 DOCK7 CDK2AP2 DYRK2 KLHL6 EIF4E3 CHCHD5 FARP2 C1orf122 NUP37 KXD1 VCPIP1 PDPK1 ABCD4 MPV17 DNAJC21 CSNK1A1 STIM1 DTD1 ZNF100 SVIL GPCPD1 TMEM230 CFAP251 UTP20 ARPC1B EID3 SLC25A16 NADSYN1 SS18L2 STK38L TMSB10 FGFBP2 STX18 PEX2 PPHLN1 REXO4 PABPN1 ATPAF2 GORAB TUBGCP6 GNAS TBC1D10C GRAP2 MOB4 TTN TMEM245 QTRT1 SMYD3 SYVN1 SETD1A TRAPPC13 RUNX2 NUMA1 RPL35A SACS PIK3C2A NPIPA1 GPI NSUN4 SDHC EIF2AK1 MRPL42 HNRNPF REX1BD RFX3 SCO1 NBPF12 CDK6 POU2F1 RAD18 CSTF2 MYH10 RPS19 PRDM8 TSFM MAF SCYL1 CHD9 CMTM3 ZFYVE27 MTX1 DUSP4 ZNF557 ZDHHC20 ATAD5 POC5 MED9 BCL2L13 CHMP3 ASH2L FCGR2A FTSJ3 TRAF4 GLUL AGAP6 ANAPC2 LRRC37A2 ZNF148 PPIH MYO6 TOR1A SMAD2 EIF4EBP2 RNF111 ZKSCAN8 TPRG1L GMDS SINHCAF IL16 KCNA3 DYRK1B STX16 TIMM29 VPS4A SEC14L2 SBNO2 NPLOC4 NIPA1 EIF5AL1 NOP2 PLPP5 CDR2 MTRFR GLYR1 METTL23 TEX10 MRPS18C CCNG1 DPYD THOC7 TNFSF10 RPS20 ZNF563 TVP23B NUDT19 PTDSS1 FAM222B NFYC SFT2D1 SMAD4 RBL2 TSLIG3B LEO1 C9orf72 PLCXD2 CIZ1 PARD6G UBE2V2 PSMB5 MAPKAPK5 ZNF611 ATP6V1A AAMP ANKRD37 B2M RAB11FIP4 LSM10 KMT2D TBC1D22A CALM3 ECH1 TRIM13 CFAP410 CXXC1 OSBPL3 TMED9 PDHA1 UMPS BCL6 BAZ2B GRWD1 RAB11FIP2 UQCC4 KAT2B BTN3A1 AGPAT5 RTTN TAF8 BIN2 DIS3L2 EXOC3 TXN2 UFSP2 HK1 IBA57 CPNE3 STK26 PTPMT1 XPNPEP3 IL2RB UTP6 HEXB RPA2 YES1 HERC5 UIMC1 PARL TRANK1 PKD1 TRIM22 SPOUT1 CDYL RPL39 RAB11FIP1 NBPF15 ATP2B1 ADA MRPL3 DGCR6L SPAG7 AAGAB RPP21 CRTC3 FBXO9 PUS10 CBFB TERF2 MON1B OGDH ACBD6 MASTL SERPINB8 SLC75A1 SLC35F5 TAF4 PMM2 MT-CO2 ZNF426 MRPL58 AP4E1 AGPAT4 BPGM AGPAT3 P4HB C3orf62 SGTA RPS28 S1PR4 DGKE RFFL EIF2B1 NXPE3 GPN1 HMGB3 NFKBIB SMIM7 KLF7 IQSEC1 PLAC8 TIMM50 MCPH1 SLC2A14 NUBP1 SAE1 TARS1 XRRA1 GPR65 ENOPH1 EIF2AK4 SLC45A4 DDX42 ATF1 PHF10 DOT1L ZNF777 EXOC5 TNFSF8 DDX23 TMEM167B DENND1B PSMD10 FAM120B VAPB H3-3B TNIK GPATCH2 CLSTN1 SLC5A6 DEPDC5 ST7L TRIM38 ETV6 UBLCP1 FUBP3 PLCL2 RBM15B ERO1A RFC4 NHP2 ATXN10 B3GLCT NMI NEDD1 SACM1L BOD1L1 TNFSF13B PRKCI RPL4 SLC9A6 RAD54L2 ZNF428 SLC37A3 FOXRED1 TMEM160 EXOC6 TRAPPC6B ASCC3 NUP107 EEF1E1 SLC23A2 ZHX1 ZFAND4 LDLR MRPS9 PRR14L SRRD AK3 ADD1 CARD11 SIMC1 HLA-DRA NAA30 TYW3 PIP4P1 BMI1 GPRIN3 VAMP4 AGPS GSTO1 MT-ND4 FTO TRAF3IP3 SMIM10L1 FAM91A1 BRCA2 AVL9 HSBP1 NKX2-5 MXI1 PAPOLG RABL3 NOC3L LY6E SNX13 PRKCD MAD2L2 PARP12 ADPRS CWC27 CRACR2A C5orf22 KCTD10 SHPRH MBIP PASK GSTO2 ZEB1 SETD2 APBB1 PDAP1 VBP1 AP5Z1 EXOSC7 NF2 LSM4 LMO4 GFPT1 LSM14B RILPL2 SSNA1 SCYL2 FANCD2 CD44 IPO9 GPAT4 ZBTB18 CYTH4 C2CD5 NDUFB7 LYSMD2 KDELR2 LLPH MCM5 MRPL46 NPHP3 GPATCH11 NBPF9 ITFG2 FANCM POM121C MGRN1 GTF2B STAT5A MRPL43 LRR1 COMMD1 SART1 CENPV MARF1 ZC3H8 HSP90AA1 ZNF146 RFK PRKCE SH2B3 MT-CO3 FAM149B1 CHD1L CAMSAP1 YEATS4 EIF4G3 BAG2 ADNP2 SHLD1 INSIG1 PDIA6 FAM193B ZNF749 SMG5 EIF4EBP1 YWHAH SHISA5 DAGLB CNOT9 DUS3L PEDS1 ZNF22 SNX9 SESN1 WDR53 TSTD2 TNK2 MLEC GLO1 WDR54 CCDC88B VAC14 DDX47 LRRC8A HDAC2 CLPTM1L LATS1 AKT2 RAP1GDS1 PARVG SSR3 INTS12 MANF CD59 ZBTB21 ARL8A ZDHHC18 CD37 FAM117A CDK16 RAB2A HMGXB4 MDC1 OTULINL MTMR3 NOA1 ICE1 STARD3NL CTSW IER3IP1 AASDHPPT DUSP12 PATL1 RCN2 GID8 HUS1 ARMCX6 URGCP SQLE RELL1 STEEP1 C17orf75 CCT6A RNF14 CEP135 ZBTB44 MCM6 MT-ATP8 ABHD12 UBE2D4 VCF1 C2CD3 ALG9 SEC22B KIF21B ZNF136 PABPC1 MPHOSPH9 ANKRA2 ACAT2 ZNF552 CFL2 YIPF6 RASSF2 NT5C2 TMEM181 SNX25 ATXN7L3B MTHFS VPS33A BAP1 DONSON CEP170 SLC66A2 DHX35 SAMD3 POLE4 SNAPC1 ABCB7 SLC41A1 TXLNA
Column: 41467_2025_60276_MOESM21_ESM.xlsx-Sheet1-Unnamed_17

Paper: PMC12125364 (part 1 of 4)
